Source: Rummagene, which extracts columns of genes from supplementary tables. Genes are given as human symbols even where the study used another organism, and not in the table's order.

Genes (2088): AADAC, AADACL2, AADACL3, AADAT, AASDH, ABAT, ABCA1, ABCA2, ABCA6, ABCA8, ABCB1, ABCB9, ABCC1, ABCC10, ABCC11, ABCC2, ABCC3, ABCC4, ABCC5, ABCC6, ABCG1, ABCG2, ABCG5, ABCG8, ABL1, ABL2, ABR, ACAA2, ACACB, ACAN, ACE, ACHE, ACO2, ACOD1, ACOT13, ACOT2, ACOX1, ACOX2, ACP3, ACSF3, ACSL1, ACTA2, ACTB, ACTC1, ACTG1, ACTR1A, ACTR1B, ADA, ADCY10, ADCY2, ADH1A, ADH1B, ADH4, ADH5, ADH6, ADH7, ADHFE1, ADIPOQ, ADORA2A, ADRA2C, ADRB1, ADRB2, ADSL, ADSS2, AFP, AGER, AGMO, AGO2, AGT, AGTR1, AGXT, AHCY, AHR, AHRR, AIFM1, AIFM2, AK6, AKR1A1, AKR1B1, AKR1B10, AKR1B15, AKR1C1, AKR1C2, AKR1C3, AKR1C4, AKR1D1, AKR1E2, AKR7A3, AKT1, AKT2, ALAD, ALAS1, ALAS2, ALB, ALDH16A1, ALDH18A1, ALDH1A1, ALDH1A2, ALDH1A3, ALDH1B1, ALDH1L1, ALDH1L2, ALDH2, ALDH3A1, ALDH3A2, ALDH3B1, ALDH3B2, ALDH4A1, ALDH5A1, ALDH6A1, ALDH7A1, ALDH8A1, ALDH9A1, ALDOB, ALKBH1, ALOX12B, ALOX15, ALOX15B, ALOX5, ALOXE3, ALPG, ALPI, ALPL, ALPP, AMELX, AMELY, ANGEL1, ANGEL2, ANGPT1, ANGPTL3, ANKH, ANKRD11, ANKRD17, ANKRD27, ANKRD34B, ANKRD49, ANPEP, ANTXR2, ANXA1, ANXA2, ANXA3, ANXA5, ANXA7, AOC1, AOC2, AOC3, AOX1, AP1S3, AP3S2, APAF1, APCS, APEH, APEX1, APEX2, APLN, APOA1, APOA2, APOA4, APOB, APOE, APP, APRT, AR, ARF6, ARG1, ARHGAP17, ARHGDIA, ARL3, ARL4C, ARPC2, ARSD, ARSJ, ARSK, ARSL, ASAP2, ASB9, ASGR1, ASL, ASMT, ASMTL, ASPSCR1, ASZ1, ATF2, ATF3, ATF7, ATG3, ATG4C, ATM, ATP2A1, ATP5F1B, ATP5F1E, ATP5PB, ATP5PD, ATP5PO, ATP6AP1, ATP6V1A, ATP6V1B2, ATP7A, ATP7B, ATR, AURKB, AVIL, AVP, AVPR1B, AVPR2, B2M, B3GAT2, BACE1, BACE2, BAD, BAMBI, BAX, BCHE, BCKDHA, BCL2, BCL2L1, BCLAF1, BCR, BDKRB1, BDNF, BHLHE40, BHMT, BHMT2, BID, BIRC5, BLCAP, BLVRB, BMP4, BMP6, BPNT1, BRCA1, BRCA2, BRK1, BST1, BUB1, C1QC, C2, C3, C4A, C4B_2, C5, CA1, CA10, CA11, CA12, CA13, CA14, CA2, CA3, CA4, CA5A, CA5B, CA6, CA7, CA8, CA9, CAB39, CABS1, CACNA1A, CACNA1B, CACNA1C, CACNA1D, CACNA1E, CACNA1F, CACNA1S, CALCA, CALCB, CALCRL, CALM1, CALM2, CALM3, CALU, CAND2, CAPN2, CAPRIN1, CAPZB, CARD8, CASD1, CASP1, CASP3, CASP7, CASP8, CASP9, CASR, CAT, CBR1, CBS, CBX5, CCDC116, CCL13, CCL17, CCL19, CCL2, CCL21, CCL3, CCL3L1, CCL4, CCL5, CCN5, CCNA2, CCNB1, CCND1, CCND3, CCNE1, CCNF, CCNG1, CCNH, CCR2, CCR4, CCR5, CCR7, CD19, CD1C, CD1D, CD226, CD34, CD36, CD37, CD3D, CD4, CD40, CD40LG, CD44, CD5, CD58, CD5L, CD69, CD79A, CD81, CD86, CDC42, CDC45, CDH1, CDH2, CDK1, CDK12, CDK13, CDK2, CDK2AP2, CDK4, CDK6, CDK9, CDKN1A, CDKN1B, CDKN2A, CDSN, CDX2, CDX4, CEBPB, CEBPD, CEBPG, CEL, CELA1, CELSR2, CEP135, CES3, CES5A, CETN2, CETP, CFB, CFD, CFI, CFP, CFTR, CGA, CHCHD7, CHD4, CHEK1, CHIC2, CHM, CHML, CHN1, CHRAC1, CHRM2, CHRNA2, CHRNA4, CHRNB2, CHRNB4, CHST3, CHUK, CISH, CKAP5, CKB, CKM, CLDN1, CLDN18, CLDN2, CLEC10A, CLEC2B, CLEC3A, CMBL, CMKLR2, CNGA1, CNGA2, CNGA3, CNGA4, CNGB1, CNGB3, CNOT6, CNR1, COL18A1, COL1A1, COL2A1, COL6A2, COLQ, COMT, COPA, COPS5, COPZ2, COQ3, COQ5, COQ6, COQ7, COQ8A, COQ8B, COQ9, CORO1C, CORT, COX10, COX5A, COX6B2, COX6C, COX7A2, COX7C, CPSF4, CPT1B, CPVL, CRAT, CREB1, CREBBP, CREM, CRP, CRTAP, CRY1, CRY2, CRYGD, CRYZ, CRYZL1, CS, CSAD, CSF2, CSN1S1, CSTF3, CTBP1, CTBP2, CTCF, CTNNB1, CTNNBL1, CTNND1, CTRB1, CTRB2, CTSA, CTSC, CTSD, CTSE, CTSG, CTSL, CX3CL1, CXCL1, CXCL10, CXCL16, CXCL2, CXCL8, CXCL9, CXCR4, CYB5A, CYB5B, CYBA, CYBB, CYC1, CYCS, CYP11A1, CYP17A1, CYP19A1, CYP1A1, CYP1A2, CYP1B1, CYP27A1, CYP2A13, CYP2A6, CYP2B6, CYP2C19, CYP2C8, CYP2C9, CYP2D6, CYP2E1, CYP39A1, CYP3A4, CYP3A43, CYP3A5, CYP3A7, CYP4F2, CYP4F3, CYP51A1, CYP7A1, CYP7B1, CYP8B1, CYTIP, D2HGDH, DAZAP1, DBH, DCD, DCP1A, DCT, DCX, DDC, DDIT3, DDX18, DDX3X, DECR1, DERA, DERL1, DES, DGAT1, DGAT2, DGCR2, DHDDS, DHFR, DHPS, DHRS3, DHX15, DIABLO, DICER1, DKC1, DLD, DLGAP5, DLK2, DMD, DNAH8, DNAJB4, DNAJC17, DNAJC3, DNASE1, DNASE2, DNASE2B, DNM1L, DNMT1, DNMT3A, DNMT3B, DNTT, DOCK2, DOLK, DPAGT1, DPF2, DPP4, DRD1, DRD2, DRD3, DRD4, DRD5, DROSHA, DSCAM, DSN1, DSP, DUOX1, DUOXA1, DUSP1, DVL1, DYM, DYNC1LI1, E2F1, E2F2, E2F3, E2F4, E2F5, E2F6, ECT2, EDIL3, EDN1, EDNRB, EED, EEF1A1, EEF1A2, EEF1B2, EEF1D, EGF, EGFR, EGR1, EGR2, EGR3, EHHADH, EIF1AX, EIF2AK3, EIF3I, EIF4E, EIF4EBP1, EIF4G1, ELANE, ELAVL1, ELL2, ELN, ELOVL2, ELOVL5, EMB, EMC3, EMD, EN2, ENO1, ENO2, ENOSF1, ENPEP, ENPP1, ENPP2, ENPP3, ENPP4, ENPP5, ENPP6, ENPP7, ENTPD6, EP300, EPHA8, EPHX1, EPOR, ERAP1, ERBB2, ERCC5, EREG, ERN1, ERP29, ERVW-1, ESR1, ESR2, ESRRG, ETNK1, ETS1, ETS2, ETV6, EVPL, EXO1, F10, F11R, F12, F13A1, F2, F2RL1, F3, F8, F9, FABP1, FABP4, FABP5, FANCL, FAS, FASLG, FASN, FBL, FBXO3, FBXO33, FBXO9, FBXW2, FCGR1A, FCGR2B, FDFT1, FDPS, FECH, FEZ2, FGF1, FGF2, FGF6, FGR, FHIT, FHL1, FIP1L1, FKBP10, FKBP11, FKBP14, FKBP2, FKBP5, FKBP7, FKBP9, FLAD1, FLT1, FMO1, FN1, FOLH1, FOS, FOSL1, FOSL2, FOXC1, FOXE3, FOXF1, FOXG1, FOXL1, FOXM1, FST, FTH1, FTHL17, FTL, FTMT, FTSJ1, FUT8, G6PD, GABPA, GABRA1, GABRB2, GABRG2, GAD1, GAD2, GADD45A, GADD45B, GADL1, GAK, GAL3ST1, GALK1, GALNT18, GALR1, GALR2, GANAB, GANC, GAP43, GAPDH, GAPDHS, GART, GATA1, GATA2, GATA3, GATA4, GBP1, GCG, GCHFR, GCK, GCLC, GCLM, GCNT2, GDE1, GDF11, GDI2, GFER, GFPT2, GGA3, GGPS1, GGTA1, GGTLC2, GH1, GHR, GHRH, GJA1, GJB3, GJB5, GJB6, GJB7, GLB1, GLCE, GLO1, GLOD4, GLTP, GLUD1, GLUD2, GML, GMPS, GNA12, GNA13, GNA15, GNAI1, GNAI2, GNAI3, GNAO1, GNAT2, GNAT3, GNE, GNMT, GNPNAT1, GNRH1, GNRH2, GORASP2, GOT2, GP2, GPAM, GPAT4, GPC4, GPC6, GPD1, GPER1, GPI, GPLD1, GPR107, GPR143, GPR162, GPR19, GPRIN2, GPSM2, GPX1, GPX3, GPX4, GPX5, GPX7, GRB2, GRIA3, GRIN1, GRIN2A, GRIN2C, GRIN3A, GRM1, GRM2, GRM5, GRM6, GRPEL1, GRPR, GSK3B, GSR, GSTA1, GSTA2, GSTA3, GSTA4, GSTA5, GSTM1, GSTM2, GSTP1, GSTT1, GTF2B, GTF3A, GTF3C1, GTF3C4, GUCY2C, GUCY2D, GUCY2F, GUK1, GUSB, GYPB, GZMA, H2AC18, H2AC20, H2AX, H2AZ1, H3-3A, H3-3B, H3-4, H3C10, H3C12, H3C13, H3C14, H3C15, H3C4, H4C12, H4C16, H4C2, H4C3, HACL1, HACL2, HADHA, HADHB, HAL, HAMP, HAVCR1, HBB, HBE1, HCK, HDAC1, HDAC9, HDC, HEATR5B, HELLS, HES1, HEXB, HGD, HGF, HHAT, HHATL, HHEX, HIF1A, HIGD1C, HIPK2, HLA-A, HLA-B, HLA-DOB, HLA-DPA1, HLA-DPB1, HLA-DRB1, HLA-G, HM13, HMBS, HMGA1, HMGCL, HMGCLL1, HMGCR, HMGCS2, HMOX1, HNF1A, HNF4A, HNRNPA1, HNRNPA1L2, HNRNPA2B1, HNRNPA3, HNRNPD, HNRNPH2, HOPX, HOXA10, HOXA11, HOXA13, HOXA9, HOXB13, HOXB9, HOXC10, HOXC11, HOXC12, HOXC13, HOXC9, HOXD10, HOXD11, HOXD12, HOXD13, HOXD9, HP, HPGDS, HPRT1, HPS3, HPSE, HRAS, HSD11B1, HSD11B2, HSD17B1, HSD17B12, HSD17B3, HSD17B4, HSD17B6, HSD3B1, HSDL1, HSPA13, HSPA14, HSPA1A, HSPA1B, HSPA1L, HSPA2, HSPA4, HSPA4L, HSPA5, HSPA6, HSPA8, HSPA9, HSPB1, HSPD1, HSPH1, HTR1A, HTR1F, HTR3A, HTR3B, HVCN1, HYDIN, IARS1, IBSP, ICAM1, ID2, ID3, IDH3A, IDH3B, IDH3G, IDI1, IDI2, IFI44, IFNAR1, IFNB1, IFNG, IFT25, IGBP1, IGF1, IGF1R, IGFBP1, IGFBP2, IGFBP3, IGFBP5, IGLL1, IGSF6, IKBKB, IL10, IL12A, IL12B, IL15, IL18, IL1A, IL1B, IL1R2, IL2, IL2RA, IL3, IL33R, IL4, IL4I1, IL4R, IL5, IL6, IL7, IL7R, ILK, IMMP1L, INA, INCENP, ING3, INHBA, INPP1, INS, INSR, IPCEF1, IRAK4, IRF1, IRF6, IRS1, ITCH, ITGA2, ITGA6, ITGAM, ITGAV, ITGB1, ITIH2, ITPR2, ITPR3, IYD, JAK2, JUN, JUNB, JUND, KAT2B, KAZN, KCNA3, KCNA5, KCNE1, KCNJ11, KCNJ2, KCTD10, KDELR3, KDM1A, KDM1B, KDM4A, KDR, KEAP1, KHDRBS3, KIF23, KITLG, KLF10, KLF6, KLHL31, KLHL41, KLK3, KMO, KMT2A, KMT2D, KNG1, KPNA4, KRAS, KRT33B, KYAT1, L2HGDH, LAMP3, LAMTOR5, LAP3, LBP, LCAT, LCN1, LCP1, LCP2, LDHA, LDHB, LDHC, LDLR, LEF1, LEP, LGALS3, LGALS4, LGALS7, LHB, LHX9, LIG1, LIG3, LIG4, LILRA1, LILRA2, LILRB1, LILRB2, LILRB3, LILRB5, LIN7B, LIPA, LIPE, LIPT2, LMNA, LMNB1, LMNB2, LMTK2, LMTK3, LNPEP, LOX, LOXL1, LPA, LPL, LPO, LRBA, LRGUK, LRP5, LRRC27, LRRC4, LRRC59, LSS, LST1, LTF, LUC7L3, LY96, LYPLA2, LYZ, LZTR1, MAFF, MAFG, MAFK, MAGI3, MAN1A1, MAN1A2, MAOA, MAOB, MAP2K1, MAP2K3, MAP2K6, MAP3K20, MAP3K5, MAPK1, MAPK14, MAPK3, MAPK8, MAPK9, MARCKS, MASP1, MASP2, MAT1A, MAT2A, MAVS, MB, MBP, MCAT, MCCC1, MCCC2, MCEE, MCL1, MCM3, MCOLN3, MCTP1, MCTS1, MDFIC, MDH1, MDH2, MDM2, ME1, MECP2, MECR, MED29, MED9, MEFV, METTL6, MGAT2, MGMT, MGP, MGRN1, MGST1, MINDY1, MKI67, MLH1, MLN, MLX, MMP1, MMP10, MMP11, MMP14, MMP2, MMP3, MMP7, MMP9, MMUT, MND1, MNX1, MOB1B, MOCOS, MOG, MORC3, MORC4, MPDU1, MPG, MPO, MRPL15, MRPL17, MRPL21, MRPL30, MRPL35, MRPL43, MRPL49, MRPL54, MRPL9, MRPS12, MRPS22, MRPS7, MRPS9, MS4A7, MSH2, MSRB1, MSTN, MT-ATP6, MT-CO1, MT-CO2, MT-CYB, MT-ND5, MT1H, MT1X, MT3, MTHFD2, MTHFS, MTOR, MTR, MTTP, MUSK, MVK, MXD1, MYB, MYC, MYD88, MYH1, MYH13, MYH2, MYH4, MYH6, MYH7, MYH9, MYL1, MYL3, MYL4, MYO1C, MYOD1, MYOG, MYOZ2, MYRF, NACA, NACC1, NADSYN1, NAGA, NALCN, NAMPT, NAP1L2, NAP1L4, NAPSA, NAT1, NBR1, NCAM1, NCAN, NCF1, NCOA1, NCOA2, NDC80, NEU1, NFATC3, NFE2, NFE2L2, NFIA, NFIB, NFIC, NFIX, NFKB1, NFKB2, NFKBIA, NFKBIB, NFU1, NFX1, NFYA, NFYC, NGF, NHERF1, NIT1, NLN, NME1-NME2, NME2, NME7, NMRK2, NNT, NOCT, NOL11, NOS1, NOS2, NOS3, NOTCH1, NOX1, NOX3, NOX4, NOXA1, NOXO1, NPEPPS, NPPA, NPPB, NPR1, NPR3, NPS, NPY, NQO1, NR0B2, NR1H2, NR1H3, NR1I2, NR1I3, NR3C1, NR3C2, NR5A1, NRAS, NRBF2, NRIP1, NSA2, NT5C, NT5C1A, NT5C2, NT5C3A, NT5E, NT5M, NTHL1, NTMT1, NTMT2, NTPCR, NTRK1, NTRK2, NTRK3, NTS, NUBP1, NUBP2, NUBPL, NUCLEOLIN, NUF2, NUMB, NUP54, NUP88, NUPR1, NUS1, OAT, OAZ1, ODC1, OGA, OGDH, OGG1, OLR1, ONECUT1, OPRD1, OPRL1, OPRM1, OR10J5, OR1A2, OR1G1, OR52D1, OR5D18, OR6A2, OR6T1, OSBPL2, OSR1, OSR2, OTC, OTX2, OXA1L, OXCT1, OXCT2, OXT, P2RX2, P2RX3, P2RX7, P2RY1, PAICS, PANX1, PAPOLA, PAPOLB, PAPOLG, PARG, PARL, PARN, PARP1, PARVA, PAX6, PBK, PCCA, PCCB, PCNA, PCNT, PCYOX1, PDCL3, PDE12, PDE4B, PDGFB, PDGFRA, PDGFRB, PDIA3, PDIA4, PDLIM1, PDSS1, PDSS2, PDX1, PEBP1, PECR, PEF1, PELI1, PENK, PER2, PES1, PEX1, PEX5L, PFKFB4, PFKM, PGA5, PGC, PGD, PGK1, PGK2, PGR, PHEX, PHGDH, PHLDA1, PIAS2, PICALM, PIGG, PIK3CD, PIK3R1, PIK3R5, PIK3R6, PIM1, PINK1, PIP5K1A, PIPOX, PITPNA, PKLR, PKM, PKN1, PKNOX1, PKNOX2, PLA2G2A, PLA2G4A, PLA2G6, PLAA, PLAG1, PLAGL1, PLAT, PLAU, PLD1, PLD2, PLG, PLS1, PLS3, PMAIP1, PMS1, PMS2, PMVK, PNISR, PNLIP, PNMA1, PNN, PNP, PNPLA6, PNPLA8, PNPT1, PODXL, POLD3, POLE4, POLI, POLR2F, POMC, POMP, PON1, PON2, POU2F1, POU6F1, PPA1, PPARA, PPARD, PPARG, PPAT, PPCDC, PPCS, PPIL2, PPIL3, PPM1D, PPP1CB, PPP1R3B, PPP1R42, PPP3CA, PPP6C, PPWD1, PRDX1, PRDX3, PRDX4, PRDX6, PRKACA, PRKAR2B, PRKCA, PRKCB, PRKCD, PRKCQ, PRKCZ, PRKDC, PRKG1, PRKG2, PRL, PRLHR, PROS1, PRPF3, PRPF39, PRPF6, PRSS1, PRSS2, PRSS27, PRSS3, PRTN3, PRUNE1, PRX, PSG5, PSMA1, PSMA2, PSMA3, PSMA7, PSMB4, PSMC1, PSMC2, PSMC6, PSMD4, PSMD7, PSME2, PSME3, PSMG3, PTBP1, PTEN, PTER, PTGDR, PTGER2, PTGER3, PTGER4, PTGFR, PTGIS, PTGR1, PTGS1, PTGS2, PTH, PTHLH, PTK2, PTK2B, PTK7, PTPRB, PTPRG, PTPRH, PTPRJ, PTPRO, PTPRZ1, PYGB, PYGL, PYGM, PYROXD2, RAB11B, RAB14, RAB1A, RAB27A, RAB31, RAB9A, RABAC1, RAC1, RAC2, RAC3, RACK1, RAD1, RAD21, RAD51, RAD51AP1, RAD52, RAD9A, RAF1, RAG2, RAN, RANBP9, RAPGEF3, RARB, RASSF1, RB1, RBM19, RBP1, RCL1, RCOR1, RCOR2, RCOR3, RDH5, RECK, REEP5, REL, RELA, REN, REPIN1, RETN, RETSAT, RFC4, RGMA, RGS1, RGS4, RGS5, RHBDF1, RHBDF2, RHO, RHOA, RHOB, RIF1, RLBP1, RMDN1, RNASE1, RNASE3, RNASEH1, RNASEH2A, RNF112, RNF113A, RNFT2, RNGTT, RNH1, ROCK1, ROR1, ROR2, RPE65, RPH3A, RPIA, RPL10, RPL13A, RPL14, RPL15, RPL19, RPL21, RPL26, RPL27A, RPL32, RPL35, RPL36, RPL9, RPN2, RPS10, RPS2, RPS23, RPS24, RPS25, RPS6, RPS6KA1, RPS6KA5, RPS6KB1, RPS6KB2, RPSA, RRAGA, RRBP1, RRM1, RRM2B, RSF1, RSRC1, RTN4IP1, RXRA, RYR1, RYR2, S100A6, S100G, S100P, S1PR3, S1PR4, SAGE1, SAMD9, SAR1A, SARM1, SASS6, SAT1, SAT2, SCAND1, SCARB1, SCARB2, SCD, SCN1A, SCN2A, SCN3A, SCN4A, SCN5A, SCN7A, SCN8A, SCN9A, SCTR, SDC2, SDCBP, SDCBP2, SDHAF2, SEC23A, SELE, SELENBP1, SELL, SELP, SEPHS2, SERAC1, SERBP1, SERPINA10, SERPINA5, SERPINE1, SERPINF2, SERPINH1, SFPQ, SGK2, SGPL1, SHBG, SHISA2, SHMT1, SHMT2, SIK1, SIRT1, SIX1, SIX2, SKA1, SLAMF1, SLC10A1, SLC10A2, SLC10A4, SLC12A2, SLC12A6, SLC13A3, SLC15A1, SLC15A2, SLC16A1, SLC16A10, SLC16A11, SLC16A14, SLC16A2, SLC16A7, SLC16A9, SLC17A1, SLC18A2, SLC1A5, SLC22A1, SLC22A10, SLC22A11, SLC22A12, SLC22A2, SLC22A4, SLC22A5, SLC22A6, SLC22A7, SLC22A8, SLC22A9, SLC23A1, SLC25A32, SLC2A1, SLC2A2, SLC2A3, SLC2A4, SLC2A9, SLC31A1, SLC34A2, SLC35A2, SLC35B4, SLC38A3, SLC39A11, SLC4A1, SLC4A10, SLC4A11, SLC4A2, SLC4A3, SLC4A4, SLC4A7, SLC4A8, SLC5A12, SLC5A2, SLC5A6, SLC5A8, SLC6A1, SLC6A11, SLC6A12, SLC6A13, SLC6A15, SLC6A16, SLC6A17, SLC6A18, SLC6A19, SLC6A20, SLC6A3, SLC6A5, SLC6A7, SLC6A8, SLC6A9, SLC7A11, SLC7A4, SLC9A3, SLCO1A2, SLCO1B1, SLCO1B3, SLCO1C1, SLCO2A1, SLCO2B1, SLCO3A1, SLCO4A1, SLCO4C1, SLFN12, SLX1B, SMARCA2, SMARCA5, SMARCAD1, SMARCB1, SMC4, SMPD3, SMUG1, SNAP25, SNCA, SND1, SNRNP70, SNRPA, SNRPD2, SNUPN, SNX9, SOAT1, SOD1, SOD2, SOD3, SORD, SORT1, SOX17, SOX9, SP1, SP3, SP6, SPEN, SPHK1, SPHK2, SPIB, SPNS1, SPP1, SPRYD3, SQLE, SQSTM1, SRC, SRD5A3, SREBF2, SREK1, SRF, SRGAP3, SRRM2, SRRT, SRSF1, SRSF5, SRSF7, SRXN1, SRY, SS18L2, SSNA1, SSR4, SST, SSX1, SSX3, SSX5, ST6GALNAC1, STAR, STAT1, STAT3, STAT4, STAT5A, STAT5B, STAU1, STK17B, STK25, STMN1, STOM, STS, STX8, STXBP1, SULF2, SULT1A1, SULT1A2, SULT1A3, SULT1C2, SULT1E1, SULT2A1, SULT2B1, SUMO1, SUPT16H, SYN1, SYN3, TAAR1, TAAR5, TAAR6, TAC1, TACR2, TAF7, TAGLN3, TAP1, TAP2, TARBP2, TARDBP, TAS2R16, TAT, TATDN1, TATDN2, TATDN3, TBCD, TBCK, TBK1, TBP, TBX1, TBXAS1, TCFL5, TCN1, TCP1, TDO2, TECR, TECRL, TERF2, TERT, TES, TF, TFAM, TFB1M, TFB2M, TFF1, TFRC, TG, TGFA, TGFB1, TGFB1I1, TGIF1, TGM1, TGM4, TH, THBS4, THNSL1, THOC7, THOP1, THPO, THRA, TIMM17A, TIMP1, TIMP2, TIMP3, TJP1, TK1, TKT, TKTL1, TLR2, TLR3, TLR4, TLR6, TM9SF3, TMCO6, TMEM106B, TMEM14A, TMEM167A, TMEM234, TMEM45B, TMEM62, TMTC4, TNC, TNF, TNFAIP3, TNFAIP6, TNFRSF11A, TNFRSF1A, TNFRSF21, TNNC2, TNNT2, TNS1, TOB1, TOMM7, TOP1, TOP2A, TOP2B, TOP3A, TOR1A, TP53, TP53I3, TP63, TP73, TPM1, TPSD1, TPT1, TRAF4, TRAF6, TRAP1, TRAPPC2, TRHDE, TRIB1, TRNT1, TRPA1, TRPC5, TRPC6, TRPM1, TRPM2, TRPM7, TRPM8, TRPV1, TRPV2, TRPV3, TRPV4, TSEN2, TSEN34, TSHR, TSKU, TSPO, TTC3, TTN, TTR, TUBA4A, TUBB2A, TUBB6, TUFM, TUFT1, TXN, TXN2, TXNRD1, TXNRD2, TYMS, TYR, TYRP1, U2AF2, UBE2G2, UBE2K, UBE2L3, UBE2S, UBE2V1, UBQLN4, UBQLNL, UCN, UCP2, UGCG, UGDH, UGT1A1, UGT1A10, UGT1A3, UGT1A4, UGT1A5, UGT1A6, UGT1A7, UGT1A8, UGT1A9, UGT2A1, UGT2A3, UGT2B10, UGT2B15, UGT2B17, UGT2B28, UGT2B4, UGT2B7, UGT3A1, UGT3A2, UGT8, UMPS, UNG, UPP1, UQCRC1, UQCRFS1, UROD, USP9X, VAPB, VAT1, VAT1L, VAX1, VCAM1, VDR, VEGFA, VIP, VLDLR, VMP1, VN1R2, VN1R4, VNN1, VPS28, VPS33A, VPS37A, VRK2, VWF, WARS1, WARS2, WAS, WASL, WDFY2, WDR1, WDR5, WNT1, WWOX, XIAP, XPA, XPO5, XPO6, XRCC6, XRN2, XYLB, YWHAE, YY1, ZBTB17, ZFAND5, ZFAND6, ZFP36L1, ZFP36L2, ZHX2, ZIC5, ZMIZ1, ZNF135, ZNF180, ZNF214, ZNF224, ZNF292, ZNF384, ZNF484, ZNF513, ZNF79, ZP4, ZYX
Column: 12906_2024_4455_MOESM2_ESM.xlsx-SWTFormula_PA_compound_gene-geneSymbol

Genes (100): ABCB1, ADRA2A, ADRA2C, AHR, ALB, BCL2, CA10, CA13, CA2, CAD, CALM1, CALM2, CALM3, CAPN1, CAT, COQ6, CPS1, CXCL8, CYP1A1, CYP1A2, CYP20A1, CYP2A13, CYP2A6, CYP2B6, CYP2C19, CYP2C8, CYP2C9, CYP2E1, CYP2F1, CYP3A4, DHDH, EPHX1, EPHX2, F9, FAR1, FAR2, FDXR, FKBP10, FKBP11, FKBP14, FKBP2, FKBP7, FKBP9, FOS, FOXJ1, FTH1, FTHL17, FTL, FTMT, FUS, G6PD, GLO1, GLOD4, GSTM1, HGD, HMGCL, HMGCLL1, IL4, JUN, KCNH2, KMO, LDLR, LGALS1, LIG4, MASP1, MASP2, MCEE, MT-CO1, MYL4, NDC80, NNT, NPY1R, NPY2R, NPY5R, OXSM, PAH, PARVA, PDCL, PPARA, PPARD, PPIA, PPIF, RAF1, RANBP2, SCGB1A1, SCGB3A2, SDCBP, SDCBP2, SFTPC, SQLE, SST, ST3GAL3, ST3GAL5, STX8, TCF7, TIMP1, TMEM131, UROD, XRCC6, ZNF224
Column: 12906_2024_4455_MOESM2_ESM.xlsx-SWTFormula_LC_compound_gene-geneSymbol

Genes (119): ABCB1, ABCB11, ABCC1, ABCC10, ABCC11, ABCC2, ABCC3, ABCC4, ABCG2, ADRA1A, ADRA1B, ADRA1D, ADRA2A, ADRA2B, ADRA2C, ADRB1, AKR1C1, AKR1C4, AKR1D1, ALB, AMACR, AR, BCL2, BECN1, CASP1, CASP3, CCNA2, CCND1, CFTR, CHRNA4, COMT, CYP19A1, CYP1A1, CYP1A2, CYP1B1, CYP2A6, CYP2B6, CYP2C19, CYP2C8, CYP2C9, CYP2D6, CYP2E1, CYP3A4, CYP3A5, CYP3A7, DRD1, DRD2, EDNRA, ESR1, ESR2, F2R, FABP2, GABRA1, GP1BA, GPER1, HRH1, HSD3B2, HSPA5, HTR2A, HTR2B, IKBKB, LTF, MT-ATP6, MYC, NAT2, NFKBIA, NR1I2, NR3C1, NR3C2, PCNA, PGR, PLA2G2E, PON1, PPARA, PPARG, PTGS1, PTGS2, RPS6KA3, S100A7, SERPINA7, SHBG, SLC10A1, SLC22A10, SLC22A11, SLC22A2, SLC22A3, SLC22A4, SLC22A5, SLC22A6, SLC22A8, SLC47A1, SLC47A2, SLC51A, SLC51B, SLC6A2, SLC6A3, SLC6A4, SLCO1A2, SLCO1B1, SLCO1B3, SLCO1C1, SLCO2B1, SLCO3A1, SLCO4A1, SRD5A1, THBD, TNFAIP6, TP53, UGT1A1, UGT1A10, UGT1A3, UGT1A4, UGT1A6, UGT1A7, UGT1A8, UGT1A9, UGT2B15, UGT2B4, UGT2B7
Column: 12906_2024_4455_MOESM3_ESM.xlsx-sheet_1-Unnamed_3

Genes (188): ABCB1, ABCB11, ABCB5, ABCC1, ABCC2, ABCC3, ABCG2, ADH1B, ADORA1, ADORA2A, ADORA2B, ADORA3, ADRA1A, ADRA1B, ADRA1D, ADRA2A, ADRA2B, ADRA2C, ADRB1, ADRB2, ADRB3, AGTR1, ALB, ALDH1A1, ANXA1, AOX1, ARF1, ASMT, ASS1, ATM, BCHE, CA1, CA2, CACNA1C, CACNA1S, CACNA2D1, CACNB1, CACNB2, CACNG1, CALCRL, CALM1, CALR, CBR1, CES1, CHRM1, CHRM2, CHRM3, CHRM4, CHRM5, CHRNA3, CHRNA4, CHRNA7, CLCN2, CNNM2, CNR1, CNR2, COMT, CREB1, CYP19A1, CYP1A1, CYP1A2, CYP1B1, CYP2A6, CYP2B6, CYP2C18, CYP2C19, CYP2C8, CYP2C9, CYP2D6, CYP2E1, CYP3A4, CYP3A5, CYP3A7, CYP4B1, CYP51A1, DDC, DRD1, DRD2, EPX, FMO3, GABRA1, GABRA2, GABRA3, GABRA4, GABRA5, GABRA6, GABRG2, GRIA1, GRIA2, GRIA3, GRIA4, GSTP1, GUCY1A2, GUCY2C, HCRTR1, HCRTR2, HPGDS, HRH2, HRH4, HSD11B2, HSD3B1, HTR1A, HTR1B, HTR1D, HTR1F, HTR2A, HTR2B, HTR2C, HTR3A, HTR4, HTR6, HTR7, ISYNA1, KCNA1, KCNH2, KCNQ2, KCNQ3, LPA, MAOA, MAOB, MPO, MTNR1A, MTNR1B, NAGA, NISCH, NQO2, NR1I2, NR1I3, NR3C1, NTRK1, NTRK2, OPRD1, OPRK1, OPRM1, ORM1, PAEP, PAH, PAPSS1, PDXK, PDXP, PGR, PLA2G2E, PLAT, PLG, PPARD, PRKDC, PTAFR, PTGS1, RORB, RYR1, SCN1A, SERPINA6, SHBG, SIGMAR1, SLC18A1, SLC18A2, SLC22A1, SLC22A2, SLC22A3, SLC22A4, SLC22A5, SLC22A8, SLC41A3, SLC47A1, SLC6A2, SLC6A4, SLCO1A2, SLCO1B1, SLCO1B3, SLCO2A1, SMO, SMPD1, TACR1, TF, TGFBR2, TLR4, TNF, TRDMT1, TRPM6, TRPM7, TSPO, UGT1A1, UGT1A3, UGT1A4, UGT1A9, UGT2B10, UGT2B15, UGT2B7
Column: 12906_2024_4455_MOESM4_ESM.xlsx-Supplementary_Note4_Small-molec-Unnamed_2

Paper: PMC11064244
